Source: Rummagene, which extracts columns of genes from supplementary tables. Genes are given as human symbols even where the study used another organism, and not in the table's order.

Genes (6): ATP5PF, F3, F7, F2, F8, F5
Column: main.nxml--Unnamed_0; main.nxml--F_Code; main.nxml--Formulation_code; main.nxml--F_code
Caption: where n value lies amid 0.45 to 0.89 for entire preparations as displayed in **Table 11**  Kinetic data of various models for release studyRF1F2F3F4F5F6F7F8C1

Paper: PMC7674293
